Paper: PMC7961029
Gene lists read by software from the paper's tables and supplementary files (Rummagene). Names were converted to human gene symbols, whatever the organism studied; row order is not kept.

Column: 41398_2021_1290_MOESM16_ESM.xlsx-Caudate-gene
Caption: 541 and 126 genes overlapping across studies for caudate and nucleus accumbens, respectively (Table **S9**)  Supplemental Table 9
Genes (536): ABCA1, ABCA2, ABCC4, ABHD17A, ABHD8, ABLIM2, ACSL5, ADAMTS19, ADCY5, ADCY7, ADISSP, ADRA2C, AFF3, AGAP1, AGAP2, AMER2, ANGPT2, ANKRD34A, ANKRD63, ANO3, ANO6, ANXA2, ANXA5, APLNR, APOL1, ARC, ARHGAP15, ARHGAP25, ARHGAP30, ARHGAP33, ARHGDIB, ARL17B, ARL4D, ASAH2B, ASAP3, ASIC1, ASPA, ASPHD1, ASRGL1, ATP10D, ATP5F1D, ATP8B4, ATRNL1, ATXN1, B2M, BAHCC1, BCAS1, BCL11A, BEGAIN, BEND6, BGN, BHMT2, BLNK, BRSK1, BRSK2, BSN, BTBD6, BTK, BTN3A3, BUD13, C1QB, C1orf87, C3, C3AR1, C4B, C4orf33, CA10, CA11, CACNA1H, CACNA1I, CACNG3, CADM2, CALM1, CAMK2A, CAMK2B, CAMK2N1, CAMKK2, CARD8, CARNS1, CASKIN1, CASP4, CBX6, CCDC78, CCDC82, CCDC85B, CCDC85C, CCM2, CCND1, CD300A, CD53, CD74, CDH1, CDH22, CDK18, CDK5R2, CDKN2D, CELF3, CEND1, CEP170B, CFH, CFI, CHCHD10, CHI3L1, CHIC1, CHRDL1, CHRNA3, CHST1, CIC, CIDEB, CKS2, CLIP2, CMKLR1, CMTM3, CNIH2, CNR1, COL20A1, COL4A5, COL9A2, COL9A3, CPLX1, CPLX2, CPVL, CREB3L1, CSF1, CSPG5, CTNNA3, CTSC, CTXN1, CXCL14, CXCR4, CYB5R2, CYBA, CYBB, CYCS, CYFIP1, CYP46A1, CYTH4, CYTIP, DAGLA, DAW1, DBP, DCX, DDN, DDTL, DENND1B, DENND3, DGKZ, DIO2, DLG2, DLG4, DLX6, DNAH17, DNMBP, DOCK2, DOK6, DSC2, DSP, DTNA, DTX3L, DUSP8, DVL1, EEF1A2, EEIG1, EGFLAM, EGR1, EHD2, EIF5A2, EPHB1, EPHB6, EPHX1, ETNK2, ETV1, EVI5L, EXTL1, F13A1, FA2H, FAM222A, FASN, FBXL16, FBXL17, FBXL18, FCGBP, FCGR1A, FCGR3A, FCGR3B, FCHO1, FERMT3, FGD2, FGR, FHL5, FIBCD1, FILIP1L, FKBP15, FKBP8, FLI1, FLT4, FMNL3, FMO2, FOXO6, FZD2, GAB3, GABRD, GAL3ST3, GFAP, GGT5, GIMAP2, GIMAP4, GJA3, GMPR, GNAQ, GNB1, GNG7, GPC1, GPM6A, GPR63, GPRIN3, GPSM2, GUCY1A2, GUK1, GYG2, HAGHL, HAMP, HAP1, HAPLN1, HCK, HCLS1, HCN2, HES5, HEY2, HFE, HLA-DOA, HLA-DPA1, HLA-DQA1, HLA-DQB1, HLA-DRA, HMGA1, HMOX1, HPCA, HRAS, HS6ST3, HSPBP1, HTR6, ICAM1, ICAM5, IFI16, IFNGR1, IGFBP2, IGFBP3, IGFBPL1, IGFN1, IL13RA1, IL16, IL18, IL1R1, IL3RA, IL6R, INSM2, INSYN1, IQSEC1, IRF5, ITGA10, ITGA6, ITGAL, ITGAM, ITPKA, JPH3, KCNAB1, KCNAB2, KCNE3, KCNH2, KCNH3, KCNH4, KCNH8, KCNJ4, KCNK6, KCNN1, KCNQ2, KCNQ3, KCTD17, KIAA0040, KIF26B, KIFC2, KLF16, KNDC1, LAMA2, LAP3, LAT2, LCP1, LCP2, LGALS3, LHFPL2, LINGO3, LMTK1, LOXL3, LPAR1, LPAR6, LRRC4B, LRRC73, LRRK1, LRRN1, LY86, LYN, LYNX1, LYZ, LZTS1, LZTS2, MAFB, MAOB, MAP3K10, MAPK8IP1, MARCKSL1, MAST3, MATK, MFNG, MGAT5B, MGST1, MIB1, MID1IP1, MILR1, MINAR1, MLXIPL, MMP17, MN1, MOBP, MS4A6A, MYH7B, MYO1F, MZT1, NACAD, NACC1, NAGA, NAIP, NCF4, NCS1, NDUFAF4, NDUFB9, NDUFS7, NECAB2, NEK6, NEURL1, NEUROG2, NGEF, NIBAN1, NLRC5, NMI, NOSTRIN, NPIPA5, NPL, NRARP, NRGN, NTHL1, NUDT1, NUSAP1, OLFML2B, OLIG1, OSMR, OTOF, PABPC1L, PACS2, PACSIN1, PAK4, PALD1, PALM, PANX2, PAPSS2, PAQR6, PARP9, PCSK1, PCSK1N, PDE10A, PDE2A, PDE8A, PDPN, PDZD4, PECAM1, PHKG1, PIK3CD, PIK3R5, PITPNM3, PLAAT4, PLCE1, PLCH2, PLEKHA4, PLEKHG3, PODN, PON3, PPP1R14A, PPP1R16B, PPP1R1A, PPP1R1B, PPP1R3C, PPP1R9B, PPP2R2C, PRELP, PRKCB, PROX1, PRR7, PSD4, PTAFR, PTPN6, PTPN7, PWWP2B, PXDN, PYCARD, PYGL, PYGM, RAMP3, RAP2C, RASD2, RASGRP2, RBFOX3, RELL1, RFK, RFTN1, RGS14, RGS7BP, RGS9, RHOQ, RIPK1, RNF157, RPH3AL, RREB1, RTKN2, RUNDC3A, RUNX1, RWDD1, S100A11, S1PR5, SAMD1, SAMD9L, SAMHD1, SCPEP1, SCRT1, SEMA4D, SEMA6B, SERPINA1, SERPING1, SGSM2, SGTB, SH3GLB2, SH3RF1, SHANK3, SLA, SLC1A2, SLC22A15, SLC24A4, SLC25A22, SLC25A23, SLC33A2, SLC38A11, SLC4A3, SLC7A7, SLC9A9, SLCO1A2, SLCO2B1, SLFN11, SMCO4, SNX22, SOHLH1, SOWAHA, SOX10, SP140L, SPEG, SPI1, SPP1, SPTBN2, SRCIN1, SRPX2, SSBP4, ST3GAL1, ST3GAL4, ST6GAL1, STAB1, STEAP3, STMN3, STX1B, STXBP6, SVIL, SYK, SYNDIG1L, SYNJ2, SYNM, TAGLN2, TAL1, TBC1D1, TBXAS1, TES, TGFBR2, TIMP1, TLE5, TLR5, TM4SF1, TMCC2, TMEM158, TMEM176A, TMEM176B, TMEM235, TMEM8B, TMEM98, TMOD2, TMPRSS3, TMPRSS5, TNFRSF10D, TNFRSF1A, TNK2, TRAF3IP2, TRIL, TRIM38, TRPV6, TSHZ2, TTYH3, TUBA1C, TULP4, UBL3, UBTD2, UCP2, UGT8, UNC13C, UROS, VAMP8, VAV2, VOPP1, VSIG4, VSTM2L, VWA5B2, WAS, WDFY4, WDR13, WFDC2, WNK2, WSB2, ZBTB18, ZC3HAV1, ZDHHC8, ZNF385B, ZNF467

Column: 41398_2021_1290_MOESM16_ESM.xlsx-NAcc-gene
Caption: 541 and 126 genes overlapping across studies for caudate and nucleus accumbens, respectively (Table **S9**)  Supplemental Table 9
Genes (126): ABCG4, ACHE, ANGPT2, ANKRD34C, ANXA1, ATP6V1A, ATP8A2, B4GALT6, BCAT1, BCL11A, BEX5, CALB2, CARTPT, CDH7, CEMIP, CHAT, CHRM2, CHRNA7, CISD1, CLMP, COL25A1, CRLF1, CSRNP3, DACH2, DCLK1, DOK6, EIF5A2, ELAVL2, ELAVL4, ENPP6, EPHA5, FADS6, FAXC, FSTL5, GABRA1, GABRB2, GABRG2, GAD1, GAD2, GALR1, GGH, GLRA3, GPR17, GUCY1B1, HAPLN1, HLA-DQA1, HLA-DQB1, HS6ST3, HSPA4L, IGFBP3, INA, INPP5F, IQSEC3, KCNH7, KIT, KLHL1, LANCL3, LRRC55, LSM11, LURAP1L, LUZP2, LYPD6, MAP3K9, MAP7D2, MAP9, MINAR1, MLLT11, MORN4, MPPED2, MYO5C, MYOZ3, NAP1L3, NAP1L5, NAPB, NCALD, NEFL, NPNT, NRIP3, NRSN1, NXPH2, PAK3, PARM1, PCDH12, PIP5K1B, PLCXD3, PPM1E, PPTC7, PRDM8, PRKAA2, PRKAR2B, RAB27B, RAB3C, RASGEF1C, REEP1, RELN, RET, RGS17, RIMKLA, RXRG, SCG2, SCN7A, SGTB, SLC2A13, SLC36A4, SLC5A7, SLITRK4, SNCG, SNX10, SPHKAP, SRRM4, STMN2, STXBP6, SULT4A1, SYT10, SYT4, TACR1, TMEM196, TMPRSS5, TRPM3, TSPAN12, TTC39B, UBASH3B, VAT1L, XK, ZNF385D, ZNF804A

Column: 41398_2021_1290_MOESM18_ESM.xlsx-correlation-Unnamed_0
Caption: here were significantly positively correlated as expected (r = 0.340, p < 0.0001, Table **S11**)  Supplemental Table 11
Genes (16): CALB1, DLGAP1, DLGAP2, DLGAP3, DLGAP4, GABARAP, GAD1, GAD2, GRIA1, GRIN2B, PVALB, SLC17A7, SLC1A1, SLC32A1, SLITRK1, SLITRK3
